Paper: PMC7593752
Source: Rummagene, which extracts columns of genes from supplementary tables. Genes are given as human symbols even where the study used another organism, and not in the table's order.

Column: BMRI2020-2071593.nxml--Gene_symbol; 2071593.f1.docx-0-Gene_Symbol
Caption: A total of 19 DEGs with degrees ≥ 20 were selected as hub genes. **Table 1**  Functional roles of 19 hub genes with degrees > 20UBBRAC1ITGB1SRCC3IL6CDC20EGFRUBE2CTIMP1GNG11CXCL12GAS6P4HBCXCR4FPR1ADRB2LYZMMP9
Genes (19): ADRB2, C3, CDC20, CXCL12, CXCR4, EGFR, FPR1, GAS6, GNG11, IL6, ITGB1, LYZ, MMP9, P4HB, RAC1, SRC, TIMP1, UBB, UBE2C
